Paper: PMC6756037 (part 4 of 6)
Gene lists read by software from the paper's tables and supplementary files (Rummagene). Names were converted to human gene symbols, whatever the organism studied; row order is not kept.

Column: 41375_2019_392_MOESM7_ESM.xlsx-MBC_signature_genes-Unnamed_3
Caption: downregulated in prePBs and PBs compared with MBC (Supplementary Fig. S8A and Supplementary Table **S4**)  Supplementary Table S4
Genes (2425): AAAS, AACS, AAK1, AAMDC, AARS1, AASDHPPT, ABCA6, ABCB1, ABCB6, ABCE1, ABCF2, ABHD1, ABHD10, ABHD14A, ABHD2, ABHD3, ABHD4, ABHD5, ABI3, ABITRAM, ABRACL, ACAD9, ACADM, ACAT1, ACO1, ACO2, ACOT13, ACOT7, ACOT8, ACOX1, ACOX3, ACP1, ACP2, ACSL3, ACSL4, ACSL5, ACSS2, ACTA2, ACTL6A, ACTMAP, ACTR8, ACY3, ADA, ADA2, ADAM10, ADAT3, ADGRG5, ADI1, AFF2, AGA, AGFG2, AGGF1, AGK, AGPAT3, AGPS, AHRR, AHSA1, AICDA, AIFM1, AIFM2, AIG1, AIMP2, AIRIM, AK2, AK3, AK9, AKIP1, AKR1A1, AKR1B1, AKTIP, ALDH18A1, ALDH1L2, ALDH3A2, ALDH6A1, ALDH7A1, ALDH8A1, ALG1, ALG10, ALG14, ALG2, ALG3, ALG5, ALG6, ALG8, AMACR, AMIGO3, AMPD1, ANAPC10, ANAPC11, ANG, ANGEL1, ANKEF1, ANKRD16, ANKRD40, ANKRD44, ANKRD46, ANLN, ANO1, ANO10, ANXA5, AP1AR, AP2A2, AP2B1, AP3M1, APBB2, APEH, APEX2, APIP, APMAP, APOBEC3B, APOBEC3F, APOBEC3G, APOL6, APOLD1, APOO, APOOL, APTX, AQP3, ARF3, ARF4, ARFGAP3, ARFIP1, ARFRP1, ARHGAP11A, ARHGAP18, ARHGAP42, ARHGAP44, ARHGEF19, ARL1, ARL13B, ARL17A, ARL3, ARL5B, ARMC1, ARMC10, ARMCX3, ARNT, ARPC5, ARSA, ARSB, ART5, ARV1, ASB13, ASB2, ASF1A, ASF1B, ASH2L, ASPH, ASPM, ASRGL1, ASTN2, ATE1, ATF1, ATG2B, ATG4A, ATG4B, ATG4C, ATG7, ATIC, ATL1, ATL3, ATOX1, ATP10D, ATP2A2, ATP5MC1, ATP5MF, ATP5MK, ATP5PD, ATP5PF, ATP6AP1, ATP6AP2, ATP6V1C1, ATP6V1D, ATPSCKMT, ATRN, ATXN10, ATXN3, AUH, AURKA, AURKB, AVEN, AZI2, B3GALNT2, B3GNT9, B4GALT3, B4GALT6, B9D1, BABAM1, BAIAP2L1, BARD1, BATF, BAZ2B, BBS1, BBS12, BBS7, BCAN, BCAP31, BCAR3, BCDIN3D, BCKDHB, BCKDK, BCL2L1, BCL2L12, BCL2L13, BDH1, BEST1, BET1, BFAR, BHLHE41, BIK, BIRC5, BKGD, BLM, BLNK, BLVRB, BLZF1, BMAL2, BMP6, BMP7, BNIP3, BOLA3, BPNT1, BPNT2, BRCA1, BRCA2, BRCC3, BRD8, BRI3BP, BRIP1, BRK1, BRMS1L, BSCL2, BSG, BST2, BTN2A2, BTN3A2, BUB1, BUB1B, C10orf88, C11orf24, C11orf68, C11orf71, C14orf119, C15orf40, C16orf95, C17orf58, C18orf54, C19orf25, C1GALT1C1, C1orf21, C1orf216, C1orf53, C1orf74, C2orf15, C2orf76, C3orf52, C4A, C5orf22, C5orf34, C6orf120, C7orf25, C9orf40, CA13, CAB39L, CACNG4, CAD, CADM1, CADPS2, CALML4, CALR, CALU, CAMK1, CAMKK2, CAMP, CAMSAP2, CANX, CARD16, CARD6, CARD8, CARNMT1, CASP10, CASP3, CASP6, CAV1, CAV2, CBFB, CBLL1, CBR1, CBR4, CBS, CBY1, CCDC117, CCDC125, CCDC127, CCDC138, CCDC144A, CCDC15, CCDC167, CCDC28B, CCDC34, CCDC51, CCDC61, CCDC77, CCDC88A, CCL3, CCNA2, CCNB1, CCNB2, CCND2, CCNE2, CCNF, CCPG1, CCR10, CCR2, CCT5, CCT7, CD164, CD180, CD226, CD27, CD2BP2, CD300A, CD38, CD58, CD59, CD6, CDC20, CDC23, CDC25A, CDC25C, CDC26, CDC37L1, CDC45, CDC50A, CDC6, CDC7, CDCA2, CDCA3, CDCA5, CDCA8, CDIPT, CDK1, CDK2, CDK2AP2, CDK4, CDK5, CDK6, CDKN1C, CDKN2A, CDKN2C, CDKN3, CDPF1, CDRT4, CDT1, CENPA, CENPE, CENPF, CENPI, CENPK, CENPN, CENPO, CENPQ, CENPW, CEP128, CEP15, CEP19, CEP20, CEP41, CEP43, CEP55, CEP57L1, CEP72, CERK, CERS6, CETN3, CFAP20DC, CFAP251, CFAP298, CFB, CHAC2, CHAF1A, CHAF1B, CHAMP1, CHCHD1, CHCHD3, CHCHD4, CHCHD7, CHEK1, CHEK2, CHID1, CHM, CHMP4A, CHMP4C, CHMP5, CHMP6, CHN2, CHST11, CHST12, CHST15, CHTOP, CIAO1, CIAO2A, CINP, CIP2A, CISD1, CISD2, CIT, CITED2, CKAP2, CKAP2L, CKLF, CKS1B, CKS2, CLCC1, CLCN3, CLCN4, CLDN12, CLDN23, CLDND1, CLEC2D, CLIC4, CLN3, CLN5, CLN6, CLPTM1L, CLPX, CLTC, CMAS, CMC1, CMTM6, CNKSR1, CNOT1, CNOT9, CNPY2, COA3, COA4, COA6, COG6, COG8, COL24A1, COMMD1, COMMD10, COMMD3, COMMD4, COMMD8, COMT, COPB2, COPG1, COPRS, COPS5, COPS6, COPS7A, COPS7B, COPZ1, COQ3, COQ4, COQ5, COQ7, COQ9, COX11, COX18, CPD, CPEB3, CPM, CPOX, CPSF2, CPT2, CPXM1, CRADD, CREB1, CREB3, CREB3L2, CREBL2, CRELD2, CREM, CRIPT, CRLS1, CRNKL1, CRYBG3, CRYZ, CSE1L, CSF2RB, CSNK1E, CSNK2A1, CSNK2B, CSRNP2, CSTB, CSTF1, CSTF2, CSTF2T, CSTF3, CSTPP1, CTBS, CTH, CTHRC1, CTNNAL1, CTSC, CWC27, CXCL12, CXXC1, CYB561D2, CYB5B, CYB5D2, CYBC1, CYP2E1, CYP51A1, CYREN, CYS1, CYTIP, CZIB, DAD1, DARS2, DBF4B, DBI, DBNL, DBT, DCAF10, DCAF12, DCAF17, DCAF6, DCAF7, DCLRE1A, DCP1B, DCPH1, DCPS, DCTN5, DCUN1D3, DDIAS, DDOST, DDRGK1, DDX18, DDX19A, DECR1, DEMA1, DENND1A, DENND1B, DENND2D, DENND6B, DEPDC1, DEPDC1B, DEPTOR, DERA, DERL3, DESI1, DET1, DEXI, DFFA, DGUOK, DHCR24, DHDDS, DHFR, DHFR2, DHRS1, DHRS7B, DHRS9, DHTKD1, DIAPH3, DIPK1A, DLAT, DLG5, DLGAP5, DNA2, DNAAF1, DNAI4, DNAJA3, DNAJB11, DNAJB6, DNAJB9, DNAJC1, DNAJC10, DNAJC19, DNAJC24, DNAJC5, DNAJC6, DNASE2, DNTTIP1, DOLK, DOLPP1, DONSON, DPAGT1, DPCD, DPH6, DPM2, DPP3, DPY19L1, DPY30, DSCC1, DSN1, DST, DSTN, DTD2, DTL, DTX3L, DTYMK, DUSP16, DUSP7, DYNLL1, DYNLRB1, E2F1, E2F2, E2F3, E2F6, E2F7, E2F8, EAF2, EARS2, EBAG9, EBNA1BP2, ECHDC1, ECI2, ECT2, EDC3, EEF1AKMT1, EEF1AKMT3, EFCAB11, EFNB2, EHD4, EHHADH, EIF2B2, EIF2B3, EIF2S1, EIF3J, EIF4E3, EIF5A2, EIF5B, EIPR1, ELAC1, ELAVL1, ELK3, ELL3, ELMOD2, ELP3, ELP4, ELP6, EMC2, EMC9, EMG1, EMP1, EMSY, ENO1, ENPP2, ENSA, ENTPD1, ENTPD7, EOLA1, EPOR, EPS15L1, EPSTI1, ERAL1, ERAP1, ERCC4, ERCC6L, ERCC8, ERG28, ERGIC2, ERI1, ERI2, ERLEC1, ERO1A, ERP44, ESCO2, ESD, ESPL1, ESR1, ESYT1, ESYT2, ETFA, ETFDH, ETNK1, EVC2, EVI2A, EXD2, EXO1, EXOC5, EXOSC1, EXOSC2, EXOSC3, EXOSC4, EXOSC5, EXOSC7, EYA3, FAABTP, FADD, FAHD1, FAHD2A, FAM111B, FAM114A1, FAM114A2, FAM120A, FAM120B, FAM149A, FAM171A1, FAM174A, FAM216A, FAM217B, FAM220A, FAM234B, FAM241A, FAM47E, FAM50B, FAM81A, FAM89A, FAM8A1, FANCB, FANCF, FANCI, FARSA, FARSB, FASTKD1, FBXL4, FBXO16, FBXO22, FBXO30, FBXO4, FBXO43, FBXW2, FCF1, FCRL5, FCRLB, FDPS, FDX2, FDXR, FEM1B, FEN1, FERRY3, FGD6, FGF7, FGFR1OP2, FGL2, FH, FICD, FIRRM, FITM2, FKBP11, FKBP14, FKBP1A, FKBP2, FKBP7, FKBPL, FLOT1, FLYWCH2, FMO4, FNDC1, FNDC3B, FNIP2, FOCAD, FOXM1, FOXRED1, FOXRED2, FPGT, FRAT2, FRZB, FTO, FUCA2, FUOM, FUT8, FZD1, FZD2, G6PC3, GAB1, GADD45A, GALE, GALK2, GALM, GALNT14, GALNT2, GANAB, GAR1, GART, GAS6, GATB, GATM, GBA1, GBA3, GBE1, GBGT1, GCDH, GCLM, GCNT1, GCSAM, GCSH, GEMIN5, GEMIN6, GET1, GET3, GFI1, GFPT1, GGCT, GGCX, GGH, GGPS1, GHITM, GIGYF2, GIN1, GINS1, GINS2, GINS3, GINS4, GJA9, GJC1, GLA, GLB1, GLCCI1, GLDC, GLE1, GLG1, GLIPR1, GLMP, GLRX, GLRX2, GLRX5, GLS, GLT8D1, GLT8D2, GM2A, GMDS, GMPPA, GNG10, GNG5, GNGT2, GNPDA1, GNPNAT1, GNS, GOLGA3, GOLGA5, GOLGA7, GOLPH3, GOLPH3L, GOLT1B, GON7, GORASP2, GOT1, GOT2, GPATCH2, GPKOW, GPN3, GPR155, GPR160, GPR180, GPR19, GPR55, GPRIN3, GPSM2, GPT2, GRAMD2B, GRSF1, GSS, GSTA4, GSTCD, GSTP1, GSTZ1, GTF2A1, GTF2E1, GTF2H1, GTF2H2, GTF2H3, GTF2H4, GTF2H5, GTF2I, GTF3C6, GTPBP8, GTSE1, GUF1, GXYLT1, GYS1, H1-2, H2AC17, H2AC7, H2AZ1, H2AZ2, H2BC5, H2BC9, H4C1, HADH, HASPIN, HAUS1, HCFC2, HDDC3, HDGFL2, HDHD2, HDLBP, HEATR3, HEATR5A, HECW2, HEMK2, HENMT1, HERC4, HEXB, HEXIM2, HEY1, HGH1, HIBADH, HIBCH, HIF1AN, HIGD1A, HIKESHI, HINFP, HIRIP3, HJURP, HLTF, HM13, HMGB3, HMGCL, HMGCR, HMGN5, HMMR, HNRNPA3, HNRNPAB, HNRNPF, HNRNPLL, HNRNPR, HPF1, HPGD, HS2ST1, HSBP1, HSD17B1, HSD17B10, HSD17B4, HSD17B6, HSD17B8, HSDL2, HSP90B1, HSPA13, HSPA2, HSPA5, HSPA8, HYCC1, HYLS1, HYOU1, HYPK, IARS1, IBTK, ICAM2, ICMT, IDE, IDH1, IDH2, IDH3A, IER3IP1, IFI27, IFI27L1, IFI30, IFI35, IFIT1, IFNAR1, IFNLR1, IFT27, IFT38, IFT46, IFT52, IFT54, IFT81, IGF1, IGF2R, IGH, IGIP, IGK, IGLL5, IKBIP, IKZF2, IL15RA, IL16, IL21R, IL2RA, IL2RB, IL2RG, IL5RA, IL6R, IMMP1L, ING4, INIP, INPP1, INPP4A, INPP5B, INPP5F, INSIG2, INSR, INTS13, INTS7, INTS8, IP6K2, IPMK, IPO11, IPO13, IPO5, IPO7, IQCB1, IQCC, IRF2, IRS1, ISOC1, ITFG1, ITGA4, ITGA6, ITGA8, ITPRIPL2, IVD, JAG1, JAKMIP1, JCHAIN, JMJD1C, JMJD4, JPT1, JRK, JRKL, KANK2, KATNAL1, KCMF1, KCNA2, KCNK12, KCNK6, KCNN3, KCTD12, KCTD21, KCTD3, KDELR1, KDELR2, KDELR3, KDM5A, KDSR, KEAP1, KHK, KIAA0040, KIAA0586, KICS2, KIF11, KIF14, KIF15, KIF18B, KIF20A, KIF21A, KIF23, KIF2A, KIF2C, KIF4A, KIFAP3, KIFBP, KIFC1, KLC1, KLF15, KLHDC10, KLHDC3, KLHDC8B, KLHL23, KLHL27, KLHL34, KLHL6, KLHL8, KLHL9, KMT5B, KNL1, KNOP1, KNSTRN, KRCC1, KRTCAP2, L2HGDH, L3MBTL2, LACC1, LACTB2, LAGE3, LAMC1, LAMP2, LAMP3, LANCL1, LAP3, LARP1B, LARP4, LARS1, LASP1, LAX1, LCLAT1, LCMT2, LCORL, LDAH, LDHA, LDLR, LEO1, LEPR, LGALS8, LHFPL6, LIG3, LIG4, LIMA1, LIN52, LIN7C, LIN9, LINS1, LMAN1, LMAN2, LMAN2L, LMBR1, LMBRD2, LMCD1, LMNB2, LNP1, LNPK, LONP2, LOXL2, LPAR5, LPIN1, LRIF1, LRP11, LRR1, LRRC1, LRRC41, LRRC58, LRRC59, LRRC8C, LRRN1, LSM10, LSM3, LSM6, LXN, LY75, LYAR, LYPLAL1, LYRM7, LYSET, LYSMD3, LZIC, LZTFL1, M6PR, MACIR, MACROH2A1, MAD2L1, MAF, MAGED1, MAGEF1, MAGEH1, MAGI3, MAGOHB, MAML3, MAN1A1, MAN1A2, MANEA, MANEAL, MANF, MAP2K6, MAPK1, MAPK13, MARVELD1, MAT2A, MAT2B, MBD1, MBLAC2, MBTPS2, MCC, MCCC2, MCEE, MCM10, MCM3, MCM4, MCM8, MCTS1, MCUR1, MDH1, MDM2, MDP1, ME2, MEA1, MEAF6, MEAK7, MECR, MED11, MED14, MED18, MED20, MED7, MED8, MEF2B, MEI1, MELK, MELTF, MERTK, MESD, MET, METTL1, METTL13, METTL15, METTL2A, METTL4, METTL6, MFAP1, MFAP3, MFF, MFSD1, MFSD11, MFSD2A, MGAT1, MGAT2, MGAT3, MGLL, MGST2, MIA3, MIB1, MICOS10, MIF, MINPP1, MIPEP, MIS18A, MITD1, MKI67, MKKS, MKLN1, MKRN2, MLEC, MLH1, MLX, MLYCD, MMACHC, MME, MMUT, MNAT1, MND1, MOB3C, MOCS2, MOGS, MON1A, MON2, MOSPD1, MOSPD2, MPHOSPH6, MPHOSPH9, MPLKIP, MPV17, MPZL1, MR1, MRE11, MREG, MRFAP1L1, MRPL12, MRPL13, MRPL15, MRPL17, MRPL18, MRPL19, MRPL20, MRPL24, MRPL27, MRPL28, MRPL3, MRPL30, MRPL35, MRPL36, MRPL42, MRPL43, MRPL46, MRPL48, MRPL50, MRPL51, MRPS10, MRPS11, MRPS14, MRPS16, MRPS17, MRPS18A, MRPS18B, MRPS18C, MRPS23, MRPS28, MRPS30, MRPS31, MRPS33, MRPS5, MRS2, MSANTD4, MSH2, MSH6, MSI2, MSRB1, MSRB2, MSTO1, MTA3, MTAP, MTCH2, MTERF1, MTFMT, MTFR1, MTG2, MTHFD1L, MTHFD2, MTHFS, MTIF2, MTIF3, MTNAP1, MTRES1, MTREX, MTX2, MYB, MYBL1, MYCBP, MYDGF, MYH10, MYL6B, MYO1D, MYO6, MYRIP, MZB1, NAA20, NAA30, NAB1, NABP1, NADK, NAGA, NANOS1, NANS, NAPA, NAPEPLD, NARS2, NAT1, NBAS, NBR1, NCALD, NCAPD2, NCAPD3, NCAPG, NCAPG2, NCAPH, NCBP1, NCBP2, NCEH1, NDC1, NDFIP1, NDFIP2, NDUFA12, NDUFA3, NDUFA7, NDUFA8, NDUFAB1, NDUFAF1, NDUFAF2, NDUFAF3, NDUFAF4, NDUFAF7, NDUFB1, NDUFB2, NDUFB3, NDUFB5, NDUFB6, NDUFC2, NDUFS2, NDUFS6, NDUFV3, NEDD8, NEIL3, NEK2, NEK4, NEMP2, NEU1, NF1, NFE2L3, NFXL1, NFYC, NHERF1, NHLRC3, NIF3L1, NINJ2, NIPAL3, NIPSNAP3B, NIT1, NKIRAS1, NLK, NLN, NLRP4, NLRP7, NME1, NME6, NMNAT1, NMRK1, NOL3, NOL7, NOP10, NPC1, NPM1, NPM2, NPPA, NQO1, NREP, NSD1, NSDHL, NSL1, NSMCE1, NSMCE2, NT5DC1, NT5DC2, NTPCR, NUCB2, NUDCD1, NUDT21, NUDT22, NUDT6, NUDT7, NUDT9, NUF2, NUP133, NUP37, NUP42, NUP43, NUP50, NUP62CL, NUP98, NUSAP1, OAF, OAS1, OAS2, OAS3, OASL, OAZ1, OCEL1, ODR4, OGFOD1, OGFOD2, OGG1, OIP5, ORC1, ORC2, ORC3, ORC5, ORMDL2, OS9, OSBPL9, OSGEPL1, OSTC, OSTF1, OTUD5, OTUD7B, OXNAD1, OXR1, OXSM, P2RY12, P2RY14, P4HB, PAAF1, PABIR1, PAGR1, PAICS, PALD1, PALLD, PAM, PANK1, PAQR4, PAQR8, PARG, PARP1, PARP2, PARPBP, PARS2, PARVA, PBK, PCBD2, PCCB, PCDHGA1, PCLAF, PCMT1, PCNA, PCNX4, PCTP, PCYOX1, PDCD2, PDCD6IP, PDCL, PDE4DIP, PDE6D, PDE8B, PDGFD, PDGFRA, PDHA1, PDHB, PDHX, PDIA4, PDIA5, PDIA6, PDK1, PDLIM5, PDP2, PDSS2, PDXK, PDZD11, PECAM1, PECR, PEDS1, PEX11A, PEX11B, PEX12, PEX19, PEX3, PFDN6, PGAM1, PGBD2, PGBD5, PGD, PGM2, PGM3, PGPEP1, PHAX, PHB1, PHF14, PHF20L1, PHF6, PHGDH, PHPT1, PHTF1, PI4K2B, PIAS4, PIERCE2, PIF1, PIGF, PIGK, PIGM, PIGN, PIGO, PIGP, PIGU, PIGV, PIGX, PIK3CG, PIK3R3, PIN4, PINK1, PIR, PITPNA, PITPNC1, PKD2, PKMYT1, PKNOX1, PKP4, PLA2G12A, PLA2G2D, PLAAT2, PLD3, PLEKHA8, PLK1, PLK4, PLOD1, PLPP5, PLPP6, PLS1, PLSCR1, PMM2, PMVK, PNKD, PNP, PNPLA4, PNPO, PNPT1, POC1A, POGLUT2, POGLUT3, POLA1, POLA2, POLE2, POLH, POLQ, POLR1B, POLR1E, POLR1G, POLR2D, POLR2H, POLR2K, POLR3B, POLR3D, POLR3G, POLR3H, POLR3K, POMP, POP1, POP5, POU4F1, POU5F1B, PPAN, PPCDC, PPHLN1, PPIB, PPID, PPIL1, PPME1, PPOX, PPP1R10, PPP1R26, PPP1R3D, PPP1R7, PPP2CB, PPP2R1B, PPP3CB, PPP3R1, PPT1, PRADC1, PRCP, PRDM1, PRDM15, PRDX1, PRDX2, PRDX3, PRDX4, PRDX5, PRDX6, PREB, PRELID1, PREPL, PRIM1, PRIM2, PRKACB, PRKAR1A, PRKCI, PRKDC, PRMT1, PRMT5, PRORP, PRPF38A, PRPS2, PRPSAP1, PRPSAP2, PRR11, PRR3, PRR5L, PRRG4, PRSS16, PSAT1, PSEN2, PSENEN, PSMA4, PSMA7, PSMA8, PSMB2, PSMB3, PSMB5, PSMB8, PSMB9, PSMD10, PSMD13, PSMD14, PSMD4, PSMD8, PSME2, PSME3, PSMG1, PSPH, PSRC1, PTBP1, PTCD2, PTER, PTGDR, PTPN7, PTPN9, PTRH1, PTRH2, PTTG1, PUDP, PURA, PUS10, PUS7, PUS7L, PWWP2A, PXMP2, PXMP4, PYCR1, PYCR2, PYCR3, PYGO2, PYM1, QDPR, QNG1, QPCT, QPRT, QSER1, RAB10, RAB13, RAB23, RAB26, RAB27A, RAB35, RAB39B, RAB3D, RAB40B, RABAC1, RABIF, RABL3, RAC1, RACGAP1, RAD1, RAD18, RAD50, RAD51, RAD51AP1, RAD51C, RAD54B, RAD54L, RALBP1, RAPGEF5, RAPH1, RARS2, RASGRF1, RBBP4, RBKS, RBL1, RBM12, RBM12B, RBM14, RBM28, RBM4B, RBX1, RCAN1, RCBTB2, RCC1L, RCCD1, RCN1, RCN3, RDM1, RECQL4, REEP3, REEP5, RELL1, RER1, RETSAT, REXO2, RFC2, RFC3, RFC4, RFC5, RFESD, RFT1, RFX5, RGS13, RGS3, RGS5, RHBDD1, RHOU, RIC8B, RIDA, RIGI, RIMOC1, RIOX2, RLN2, RMI1, RMI2, RMND1, RMND5B, RNASE4, RNASEH2A, RNASEH2C, RNASEL, RNF121, RNF13, RNF14, RNF149, RNF170, RNF214, RNF34, RNF5, RPA3, RPAP2, RPAP3, RPE, RPF2, RPL39L, RPL7L1, RPN1, RPN2, RPP25L, RPP30, RPP40, RPRD1A, RPS27L, RPUSD3, RRBP1, RRM1, RRM2, RRP1, RRP36, RRP7A, RSAD2, RSRC1, RSU1, RTCA, RTN3, RTN4IP1, RTP4, RUMY1, RUVBL1, RUVBL2, RWDD2A, RWDD2B, S100A11, S100A12, S100PBP, SAC3D1, SAE1, SAMHD1, SAMM50, SAP30, SAPCD2, SAR1A, SAR1B, SAXO6, SCAMP2, SCD, SCG5, SCLT1, SCNN1B, SCOC, SCP2, SCPEP1, SCRN3, SCYL3, SDC1, SDF2L1, SDHAF3, SDHC, SDHD, SDR42E1, SEC11C, SEC13, SEC22B, SEC23B, SEC23IP, SEC24A, SEC24D, SEC31A, SEC61A1, SEC62, SEC63, SEH1L, SEL1L, SELENOP, SELENOS, SELPLG, SEMA4A, SENP7, SEPHS1, SEPSECS, SERAC1, SERINC3, SERP1, SERP2, SERPINA9, SERPINI1, SETD3, SETDB2, SETX, SEZ6L2, SF3B3, SFT2D2, SFXN2, SFXN4, SGCB, SGK1, SGK3, SGO2, SH3RF1, SHCBP1, SHMT1, SHQ1, SIAE, SIL1, SIRAL1, SIRT5, SIX5, SKA1, SKA2, SKA3, SKIC8, SLA, SLAMF1, SLAMF6, SLAMF7, SLC10A7, SLC16A14, SLC16A3, SLC16A6, SLC1A1, SLC1A4, SLC1A5, SLC25A11, SLC25A12, SLC25A15, SLC25A17, SLC25A20, SLC25A22, SLC25A4, SLC25A40, SLC25A44, SLC25A46, SLC29A3, SLC2A5, SLC30A5, SLC30A6, SLC31A1, SLC31A2, SLC33A1, SLC33A2, SLC35A1, SLC35A4, SLC35A5, SLC35B1, SLC35B3, SLC35C1, SLC35E3, SLC35F5, SLC35H1, SLC37A3, SLC37A4, SLC38A10, SLC38A12, SLC38A5, SLC38A9, SLC39A1, SLC39A14, SLC39A4, SLC39A7, SLC39A8, SLC41A2, SLC43A1, SLC43A3, SLC44A1, SLC47A1, SLC52A2, SLC71A2, SLC7A1, SLC7A11, SLC7A6, SLC7A6OS, SLC9D1, SLCO3A1, SLFN11, SLFN12, SLIRP, SLX1A, SMAD5, SMARCA5, SMARCAL1, SMC1A, SMC2, SMCO4, SMIM15, SMIM7, SMIM8, SMU1, SMUG1, SMYD4, SNAP23, SNAPC3, SNAPC5, SNAPIN, SND1, SNRPD3, SNX1, SNX21, SNX24, SNX27, SNX30, SOAT1, SOCS2, SOCS4, SPAG16, SPAG5, SPATS2, SPATS2L, SPC24, SPC25, SPCS1, SPCS2, SPCS3, SPDL1, SPHK2, SPINK2, SPOP, SPOUT1, SPRED2, SPRR1A, SPRYD4, SPSB1, SPTSSA, SQOR, SRBD1, SRM, SRP54, SRP72, SRPK1, SRPRB, SRR, SRSF1, SRSF10, SS18, SSBP3, SSPN, SSR1, SSR3, SSR4, SSX2IP, ST6GAL1, ST8SIA4, STAM2, STAMBP, STAU2, STIL, STIMATE, STING1, STIP1, STK40, STMN1, STOM, STOML1, STRIP2, STT3A, STT3B, STX17, STX7, STXBP6, STYXL1, SUCLA2, SUCLG1, SUGT1, SUOX, SURF4, SUV39H2, SWT1, SYNCRIP, SYT11, SYT17, SYVN1, TADA2A, TAF12, TAF1B, TAF9, TAF9B, TANGO6, TAPBPL, TARS1, TBC1D10B, TBC1D20, TBC1D24, TBC1D2B, TBC1D7, TBCCD1, TBCE, TBCEL, TBL2, TBL3, TCAIM, TCEAL8, TCEAL9, TCEANC2, TCF19, TCF4, TCL1A, TCP11L1, TDRKH, TECPR2, TECR, TEDC2, TEFM, TEX2, TFB1M, TFCP2, TFPT, THAP2, THAP5, THAP6, THG1L, THOC2, THOC3, THOC7, THTPA, THYN1, TICAM2, TIGD2, TIMM10, TIMM13, TIMM29, TIMM8A, TIMM8B, TIMMDC1, TIPE2, TIRAP, TK1, TK2, TM7SF2, TM7SF3, TM9SF1, TM9SF2, TM9SF3, TM9SF4, TMA16, TMBIM6, TMCO1, TMCO6, TMED2, TMED9, TMEM106B, TMEM106C, TMEM107, TMEM109, TMEM116, TMEM120B, TMEM126B, TMEM135, TMEM140, TMEM14A, TMEM14C, TMEM167A, TMEM177, TMEM179B, TMEM184B, TMEM184C, TMEM186, TMEM187, TMEM200A, TMEM205, TMEM208, TMEM214, TMEM218, TMEM230, TMEM237, TMEM245, TMEM250, TMEM254, TMEM258, TMEM33, TMEM37, TMEM39A, TMEM41B, TMEM45A, TMEM50B, TMEM60, TMEM65, TMEM68, TMEM69, TMEM70, TMEM79, TMEM9, TMEM97, TMOD3, TMPO, TMSB15A, TMT1A, TMX1, TMX2, TNFAIP1, TNFRSF17, TNFRSF8, TNFSF10, TNFSF11, TNFSF8, TNPO1, TOLLIP, TOMM40L, TOMM5, TOP1, TOP2A, TOR1AIP2, TOR4A, TP73, TPD52, TPI1, TPM4, TPMT, TPRG1, TPST2, TPX2, TRADD, TRAM1, TRAPPC3, TRAPPC6B, TRDMT1, TRIB1, TRIM13, TRIM14, TRIM24, TRIM25, TRIM27, TRIM32, TRIM35, TRIM47, TRIM5, TRIM68, TRIM69, TRIP11, TRIP13, TRIP4, TRIP6, TRMT10A, TRMT112, TRMT13, TRMT1L, TRMU, TRNAU1AP, TRNT1, TROAP, TRPS1, TRUB1, TSEN15, TSEN2, TSEN34, TSFM, TSLIG1, TSLIG3A, TSNAX, TSPAN31, TSPAN5, TSR1, TST, TTC1, TTC22, TTC27, TTC33, TTC38, TTC9C, TTF2, TTI1, TTI2, TTK, TTLL12, TTLL4, TUBB, TUBB2A, TUBB2B, TUBD1, TUBG1, TUBGCP4, TUSC2, TVP23B, TWSG1, TXLNA, TXLNB, TXN, TXNDC15, TXNDC16, TXNDC17, TXNDC5, TXNDC9, TXNRD1, TYMS, TYW3, UBA1, UBA5, UBA6, UBE2C, UBE2D2, UBE2H, UBE2J1, UBE2J2, UBE2K, UBE2L3, UBE2L6, UBE2T, UBE2V2, UBE3A, UBE3D, UBFD1, UBQLN1, UBTD2, UBXN4, UBXN8, UCHL1, UCHL3, UCHL5, UCK2, UEVLD, UFD1, UFM1, UFSP2, UGDH, UGGT1, UGGT2, UGP2, UGT2B17, UHRF1, UMPS, UNC13B, UNC45A, UNC50, UNG, UQCC3, UQCC6, UQCR10, UQCRC1, UQCRQ, URB1, USP5, UTP11, UTP14C, UTP25, UTP6, VAMP4, VAMP8, VANGL1, VCF2, VCP, VDAC1, VDAC3, VDR, VEZT, VIPAS39, VKORC1, VKORC1L1, VMA12, VPS25, VPS26C, VPS35, VPS35L, VPS37A, VPS37C, VPS41, VPS45, VPS72, VRK1, VRK2, VWA5A, WASHC3, WBP1L, WBP4, WDCP, WDHD1, WDR1, WDR12, WDR18, WDR3, WDR41, WDR5, WDR5B, WDR7, WDR76, WDR77, WDR83, WDR89, WFS1, WIPI1, WNT5B, XBP1, XKRX, XPO5, XPR1, XRCC4, XRN1, YAE1, YIF1A, YIF1B, YIPF1, YIPF4, YIPF5, YIPF6, YWHAG, ZBED2, ZBED8L, ZBTB38, ZBTB42, ZBTB8A, ZBTB9, ZC3H10, ZC3H13, ZC3H14, ZC3H4, ZC3HAV1L, ZCCHC17, ZCCHC24, ZCCHC9, ZDHHC13, ZDHHC16, ZFAND4, ZFP3, ZFP64, ZFYVE1, ZFYVE21, ZKSCAN4, ZKSCAN7, ZMPSTE24, ZMYM6, ZNF174, ZNF175, ZNF189, ZNF2, ZNF20, ZNF200, ZNF202, ZNF213, ZNF215, ZNF222, ZNF225, ZNF226, ZNF227, ZNF232, ZNF248, ZNF253, ZNF260, ZNF273, ZNF275, ZNF283, ZNF322, ZNF385B, ZNF415, ZNF428, ZNF441, ZNF443, ZNF445, ZNF518A, ZNF526, ZNF544, ZNF555, ZNF561, ZNF599, ZNF607, ZNF608, ZNF616, ZNF623, ZNF626, ZNF670, ZNF678, ZNF691, ZNF697, ZNF718, ZNF770, ZNF780B, ZNF79, ZNF792, ZNF93, ZNG1A, ZNHIT1, ZNRF1, ZNRF2, ZPBP2, ZSCAN32, ZSCAN5A, ZSWIM3, ZW10, ZWINT

Column: 41375_2019_392_MOESM7_ESM.xlsx-MBC_signature_genes-Unnamed_4
Caption: downregulated in prePBs and PBs compared with MBC (Supplementary Fig. S8A and Supplementary Table **S4**)  Supplementary Table S4
Genes (338): AAMDC, ABHD2, ABHD3, ACAT1, ACOX1, AGPS, AIG1, AK2, AKIP1, AKR1B1, ALDH18A1, ALG10, ALG3, ALG5, ALG6, ANKRD40, ANKRD44, AP2A2, AP3M1, APMAP, APOBEC3G, AQP3, ASPH, ATE1, ATG4C, ATP5PF, ATP6V1D, ATXN3, AURKA, BATF, BCKDHB, BFAR, BHLHE41, BLNK, BPNT2, BRCA1, BRMS1L, BUB1B, C15orf40, C2orf76, C9orf40, CAMKK2, CBR4, CCDC167, CCDC77, CCND2, CCPG1, CD58, CD59, CDC7, CENPF, CEP57L1, CERK, CERS6, CHAF1A, CHMP5, CHTOP, CITED2, CKS2, CLCC1, CLTC, CMC1, COPS7B, CREB3, CREB3L2, CRYZ, CSE1L, CSNK2A1, CWC27, CYREN, DCAF10, DDX19A, DECR1, DET1, DHFR, DIAPH3, DNAJB6, DNAJC10, DNAJC24, DSTN, DTL, DUSP7, E2F2, ECHDC1, ELK3, EXO1, EXOSC3, EXOSC7, FAM50B, FAM8A1, FBXO43, FITM2, FUOM, GALK2, GBA1, GBA3, GHITM, GLG1, GLS, GLT8D1, GNG5, GOLGA3, GORASP2, GOT1, GPATCH2, GPKOW, GPN3, GSTCD, H2AC7, H2BC5, HDHD2, HDLBP, HERC4, HMGB3, HSDL2, HYCC1, IDE, IFT46, INTS13, IRF2, ITFG1, ITGA4, IVD, JMJD1C, JMJD4, JPT1, JRK, KCMF1, KDM5A, KHK, KIF2A, KLHDC3, LARS1, LCLAT1, LIG3, LIN52, LMBR1, LSM6, MAGEH1, MAN1A1, MAPK13, MBTPS2, MDH1, ME2, MELTF, MFSD1, MFSD11, MGAT3, MGLL, MIF, MINPP1, MIPEP, MITD1, MLYCD, MND1, MPHOSPH9, MPZL1, MRE11, MRPL13, MRPL20, MRPL28, MRPL43, MRPL48, MRPS31, MSANTD4, MTHFD1L, MTHFS, MTIF2, MTX2, MYB, MYL6B, NAGA, NANS, NBAS, NCAPG2, NCBP2, NDFIP1, NDUFAF1, NKIRAS1, NLN, NSD1, NUF2, NUP133, OSGEPL1, PAAF1, PABIR1, PARP1, PDCD2, PDCD6IP, PGAM1, PGBD2, PHAX, PHB1, PHF14, PIGK, PIGN, PITPNA, PLD3, PLEKHA8, PLK1, POLA2, POLH, POLR1B, POLR1G, POLR3B, POLR3G, POP1, PPIB, PPP2R1B, PRDX2, PRDX4, PRDX5, PRKDC, PRMT1, PRORP, PRPSAP2, PSAT1, PSMB3, PSPH, QDPR, RAB10, RAB23, RAD51AP1, RAD51C, RAD54B, RAD54L, RBBP4, REEP3, RHBDD1, RIGI, RNF14, RNF149, RNF214, RPF2, RPN2, RRM1, RRP36, SAC3D1, SAE1, SAR1B, SCG5, SCYL3, SEC24A, SEC31A, SEH1L, SEPSECS, SETX, SIRT5, SLC1A4, SLC33A2, SLC35B1, SLC38A12, SLC39A14, SLC7A1, SLFN11, SLFN12, SMARCAL1, SMC2, SMIM15, SMIM7, SMUG1, SNX1, SOCS2, SPCS1, SSX2IP, ST8SIA4, STAM2, STT3B, STX17, SUCLA2, SURF4, SYT11, TADA2A, TBL2, TECR, TEDC2, TEFM, THOC7, TIRAP, TM9SF4, TMA16, TMED2, TMEM109, TMEM179B, TMEM250, TMPO, TP73, TPD52, TPI1, TPMT, TRDMT1, TRIM13, TRIM14, TRIM27, TRIP4, TRNT1, TSFM, TSLIG1, TSLIG3A, TST, TTC22, TTI1, TTI2, TTK, TUBGCP4, TXLNA, TXNDC15, TXNDC9, UBE2C, UBE2D2, UBE2J2, UBE2K, UBE3A, UBE3D, UBFD1, UBQLN1, UTP25, VAMP4, VKORC1L1, VMA12, VPS41, VPS45, VWA5A, WDHD1, WDR7, XKRX, XRCC4, YAE1, YIPF1, YWHAG, ZBED2, ZFAND4, ZFYVE1, ZFYVE21, ZMPSTE24, ZNF225, ZNF561, ZNHIT1
